Paper: PMC12245445
Gene lists read by software from the paper's tables and supplementary files (Rummagene). Names were converted to human gene symbols, whatever the organism studied; row order is not kept.

Column: mmc6.xlsx-Sheet1-Table_S5_The_list_of_differentially_expressed_genes_in_granulosa_cell_GC_subtypes
Genes (2087): TRA2B CENPE USP9X ACSL4 CIB1 SRSF10 FAM53B SERINC3 COG5 DRAP1 CCT5 BCLAF1 KLF6 PSMD13 AFG2A ADI1 GPATCH2L PPIA SMAD3 MAP1LC3A S100A11 PRKAR2B DPYD ANO4 SLC24A2 CKAP5 CCN1 VDAC3 MAP1LC3B MAGED2 MMP16 WWOX BCAR3 SUB1 RAPGEF4 DROSHA MIF SH3BGRL3 SLC39A14 EPRS1 RALGPS2 CDKAL1 RPS27A GRIP1 TXNRD2 MAP3K20 MVB12B NDUFB3 EXT1 ATF7IP2 GADD45G ISOC1 PPP1R9A TMEM176B CSKMT S100A13 GADD45A S100A2 RPS3 NELL2 UCK2 RPL23A MRPL17 SIMC1 ST3GAL1 GPX1 CMSS1 RANBP17 HIF1A DPF3 COX5A PARD3B PAICS ATP5PB TANC2 ADGRL3 TMEM135 DPY30 ITIH5 RASAL2 NME3 RAB5IF ELOVL5 SET EIF4G2 NUDT8 RYK MED10 CHST11 NUMB DENND5A NAMPT UBC TFG VPS8 STEEP1 RPL29 ALDH2 ARHGAP6 BOD1L1 ADCY9 BEX5 HINT2 RASGEF1B SNRPG TUBB4B KLF10 PEAK1 SMIM7 ARMC8 WDFY3 PDE1C SRSF2 MEF2A PSME2 SF3B1 BNC2 SS18L2 SMC6 EIF1B LHFPL6 RAB27B PGRMC1 UIMC1 STARD13 DBI CUTA EXOC6 BANF1 DDX3X NUBPL EPHX2 ZCCHC7 GNAI2 DPM3 ZNF536 RPL26 BICDL1 MYADM LAMTOR5 NMB ARHGAP10 ITSN1 DCLK1 MAN1A1 MSH2 MACF1 RTL8C ZNF503 KANSL2 SEC61G ANKRD10 UMAD1 DOCK9 CBX4 PSMB5 ATF3 SMIM20 HNRNPA0 BCAP31 ZNF24 LRRC4C APLP2 CARHSP1 CBX1 MAGI1 CBLB DENND2B SENP6 CDC37 RPS16 CARMIL1 PARD3 USF2 COL4A1 GTF2H5 RPL28 UBB DNLZ MRPL23 SF3B5 GRB14 PRICKLE1 PPP1R35 RRBP1 NHS MED12L PHF21A ATRX SRGAP1 SF3B6 IGFBP7 NSD2 SETD5 TSPAN6 PFDN2 NGLY1 CDH12 KIAA1217 ALYREF PGD CCT6A ZFAND6 ATXN1 VGLL4 SYNE2 ACVR1 SEMA6A RASSF3 EHD4 RPS27L FRYL PSMB10 FBXL7 SNX13 TLE5 GREB1L CREB3L2 ARL6IP1 BRCC3 SMS PBX1 GHITM PKM TPI1 SPIN1 ZNF580 DCTN3 GBF1 DDIT3 ACTB LNX2 TMCO4 RABGAP1L HDAC9 PHPT1 EEF1B2 EEF1G TOX3 SARS1 CDH2 TPM3 EMC3 FKBP11 ELAPOR2 TOP2A HSP90AB1 RNF180 H2AZ1 ZBTB20 CDC42EP3 CMC1 SEMA5A HEG1 AFF4 MUSK BZW1 EGR1 SLC39A6 KCNAB1 CEBPB PLS3 TUFT1 ABHD2 EIF4A1 MESD ZDHHC14 CD151 SNX3 NDUFA8 SH3GLB1 OSBPL10 RPL22L1 TBCA EIF3F KCNK2 MGST3 MED30 KCNN2 TAF10 PDGFC RPL38 OSBPL8 SRPRA NRF1 ANP32B CRYBG3 RPS5 PSMB1 MRPL14 SSB MED21 TNRC18 SLC8A1 SLC25A1 CTSV BRK1 SPRTN JUND NBEA PELI2 RABGEF1 GJA4 RPS11 ABR SUPT3H DEK TLN1 PTPDC1 CLK2 TENM4 ZFP36L1 ZCRB1 CD63 CLASP1 PDLIM5 FAT1 VPS13D IFRD1 CKAP4 VIM ABCC5 P4HB ETF1 HIBADH MAP2 EIF3J RGS17 RPS17 ROBO2 BTG3 MVB12A RPS15 ERRFI1 SRP14 PSMG4 DACH1 BABAM2 FAU YWHAE VMP1 TMBIM6 FCGRT TNKS DYNLL1 ANK2 SERPING1 VDAC1 SETBP1 RESF1 GEN1 AAMDC BTG1 EMX2 MAPRE1 TOMM20 CST3 RAP1GDS1 ZMYM4 RPL10 NDUFA1 RPL19 TMSB10 SLC7A11 DOCK5 HIGD2A KANSL1L YY1 RPL21 EXOC4 MYH10 CRY1 NSUN6 CXADR CEP83 PFDN4 BEX3 HMGN3 ARB2A PFDN5 RPS29 P3H2 PPFIBP2 SNRPB2 XBP1 VTI1A JMY CLSTN2 ERH PACS1 ATP5MC1 QSOX1 CHRDL1 RPL37A FBXO28 UFD1 TMEM114 CLK1 SMOC2 ABL2 CTTN KDELR1 NEBL SQLE ARL15 CNPY2 G3BP2 PDZRN4 PPP1R15A RPS26 RPL30 ARHGAP12 UBE2QL1 RPS23 LRRC8D AGPS UBL4A RPL15 BTBD9 ZNF638 KLHL5 DTX2 PRIM2 STAU2 MAP3K8 CLTB NDUFA7 FARP1 ZNHIT1 NSMCE3 TRAPPC5 RPS14 ATP5F1C SAMD5 REEP5 ZNF592 MRPL58 SCML2 DYNC1I2 TPM4 PTPN4 DYNLT2B TIAM2 P4HA1 RARRES2 ACSL3 AKAP12 FNDC3B TMEM263 ZFAND5 TOX4 RNASEK WNT6 YTHDC2 STX12 FAM135A SCD5 SNRPE GAMT SLCO3A1 GLI3 CCT2 RPL27A MAOA TRMT13 KRT10 MCPH1 ARHGAP21 RPS12 TOB2 ATP6V1F GPC5 ARL3 LMNA SPRN CERT1 PTP4A1 TXN2 TAB3 MAP1B PTN PLXNA4 PDLIM3 TBL1X DENND1A TNRC6C KLHL13 NLK JAK2 ARID1B HES1 ADGRB3 ROR1 NPAS2 RGS7 NFKBIZ SNRPB SYS1 NEXMIF SSR1 ATP5F1E ARID5B NSD3 RBM25 PDCD5 RAPH1 MLF1 COMMD10 TLE4 ABL1 TRPV2 ZBTB7C PSMA4 RAB5A AIG1 IER2 MICU1 XRCC4 B2M NRP1 PROM1 TRAM2 NUDC NUTF2 SHPRH FNBP1L JAZF1 UBE2L3 EPB41L1 AOX1 ETHE1 RAB30 TLN2 SRRM2 SGCD PRPF38B RPS8 MRPL54 IGF1R TOMM7 SRGAP2 SLITRK2 PA2G4 ZC3H15 FANCC MPC2 MLF2 R3HDM2 RSPO1 SPON1 NIFK NUCLEOLIN IDI1 CDC14A EIF3K ATP6V0E1 GARNL3 CHMP5 UBASH3B NDUFB7 FAM168A ARPC4 ATP5PO RTF1 VPS41 FOS SS18 PSMB6 COPE TRMT112 ANXA5 LRRC2 PSMD8 MFAP2 ASCC3 MFAP1 FTO TANC1 HELQ SYNE1 FKBP7 PSMD7 MYO6 R3HDM1 GSPT1 PCBP2 ANKRD44 TAX1BP1 BCL11A ULK2 PSMA1 SWI5 TET2 MTDH GNAQ NDUFS3 MDH1 TOMM6 ANKRD6 VPS28 ATXN7L1 ST13 CHRAC1 EIF1 STMN1 PGAM1 ELL2 CD200 SLC35G1 PPAT RNF24 HNRNPA1 EXOC6B RPS15A PLEKHH1 UBA52 ATP5F1A TM9SF2 RPL18A DSE POLA1 DMAC1 SLC25A12 B3GALT1 RPL13A SBDS TNFRSF19 ARF4 NBEAL1 UBTF CDK5RAP2 ISYNA1 NECTIN2 ADGRG6 PRDM5 ELOC ANKRD55 PABPC4 KALRN PSMB2 BTF3 OBSL1 ARPC2 ENOX1 PSMB4 EEA1 USP40 LEPR ENAH DNAJB9 SERF2 RBBP4 FAM110B SMAD4 IER3 LARGE1 MATR3 MPDZ UNC5D MRPL20 SMARCA5 HNRNPK RWDD1 SON DUSP1 PLPPR1 HERPUD1 ZFP36L2 RFX3 AFAP1 LDHB FOXP1 RAD51B YPEL2 ADK EMC7 TBXAS1 ZRANB3 COL4A3 RBPMS NCBP2 SLC43A2 DDX21 FAM149B1 HYCC2 DYRK1A SELENOP SCAF8 SDK1 ZNF469 TIMM13 TAF9 CNTLN RPL34 TES PDAP1 ZNF609 ALG6 PPP1R14B SCAPER CLTA PSMA7 TXNDC9 ARCN1 FMC1 SPINT2 BMPR2 LAPTM4A STMP1 MICOS10 SNF8 TSPO PRMT1 MYO1B NEDD8 DST EIF4B TRIR THOC2 PUS10 RRAD POLE4 MRPS24 MTR ETV6 INPP4B COL4A5 PTPRE GASK1B SF3B2 DNAJC6 HMGCR GLRX5 CSNK1G3 TRAPPC9 UBE2B EEF1D RPL31 CTBP2 MSMO1 DDIT4 PSMA6 PIN1 EGFR TFAM TCF4 DESI2 HSPB1 KLHL15 ROCK1 KAZN CITED4 COLGALT2 CAVIN1 MEMO1 RPS2 GREB1 TPBG MED29 PAFAH1B3 ANKH MEIS2 KLF11 IRF1 AFF2 SRSF3 MED27 JAK1 CCNI JUNB POLR2I KRR1 RCN1 UFC1 MGAT5 CAST PHAX AKT3 SDHD LSM6 STK38 SERP1 SSR3 PAWR ASB9 MRPL41 RPS20 JUN CHCHD10 TDRD3 AR HSP90AA1 DYSF NUP205 PLEKHA7 PDIA6 NSMCE1 DGKH RBP1 KCND2 MIS18BP1 NDUFB1 SPRED1 MAP4K4 LRRC3B UNC5C SPRED2 CDK7 PHLDA1 GATA6 IFI6 SLC71A2 ARF3 NINJ1 NR6A1 ZFHX3 CEP43 IER5 NR4A1 SUMO2 LSM8 ARHGAP31 MRPL30 NRP2 NPM1 UST MYL6 LRMDA PPP2R1A AKR1B1 PPP3CA ETNK1 SH3KBP1 MICOS13 PIBF1 CHD7 ZBTB35 XTBD1 MARCKSL1 CHRM2 THSD4 HSP90B1 TCEA1 TSPAN7 PKIG GLUL PPP1R12A XPO1 CACNA2D1 APBA1 SH3BGRL ATOSA P2RY14 PPP1R1A KLF7 HSBP1 CCT4 EPB41L2 TMEM147 CLIC4 SLC1A6 SBF2 SNRNP25 DTNBP1 CDKN1C ARHGAP28 NDUFC1 TPRG1L MRPS23 ENY2 ZRANB2 LTBP1 BOLA2B RPS19 TIMM8B SLC29A1 TANGO6 UNC13C FLNB ENO1 PAPSS2 GAPDH CYSTM1 GLCE ERP27 RNF181 RPL11 CCNL1 ROBO1 INHBA IKZF2 SRP19 TRIP6 UTP6 CADPS TTC28 NFE2L1 RPL4 TUBA1A SELENOM PHGDH AHNAK PSMA5 SRGN INTS6 HYPK WDR83OS ATP1B3 ARID4A CDK4 SSR2 MRPS26 SLC9A9 SYN3 PAIP2 CCPG1 SKIL TMBIM4 IRF2BPL PTPMT1 LSM5 RSRC2 DIP2B CTSD EPB41L4A NINL RPL37 LARGE2 NOL7 MPC1 RALGAPA2 DIAPH2 TMED4 PRKX FST DAPK1 AMN1 NFIA RPL18 SNX24 CNOT4 TMCC3 TBCK PTMS CDC5L SERTAD1 NDFIP1 RPL35A TSHZ2 RHOA PAK2 NDUFB2 POLR2A ANTXR1 UHRF2 FCHSD2 ATP5MG SUCLG1 TMEM41B ARHGAP18 S100A10 TCEAL8 DLG5 FUCA1 ABTB2 DYNLT1 BLOC1S2 LAMP1 MITF RPL32 RPN1 PAN3 RPL27 BMPR1B OAT MRPL52 SH3GL2 ZDHHC17 RPL6 OGT TOB1 GNG11 CCDC91 SORL1 GNB2 IL17RB HTATSF1 BICC1 HIPK2 WT1 CELF2 MTSS1 NDUFA12 CD59 ATP6V0B TOMM5 UBL5 YWHAH ARF6 ELOVL6 DHCR24 CCBE1 PTBP3 NAV2 RAN ATP6AP2 UBE2H TMED2 SAMD4A RERG CAMK1D KLHL2 UBXN1 SERINC1 FAM162A TCF20 AKAP13 OST4 TMEM59 CSRNP3 ANO6 KIF5B NDUFB10 ATP6V1D BEX4 PNRC1 DNAJC19 GCNT1 PAGR1 FYN YBX3 GALNT13 APOA1 NKAIN2 BHLHE40 DIP2C SARAF ARMCX3 SERBP1 TBC1D5 SNRPD2 ZMAT2 KIAA1328 EIF3H TMPO ATP5PF SDF2 ZNF608 NARS1 RERE DIS3L2 NFKBIB TSTD1 AUTS2 NPC2 RFC3 EGLN1 KCNQ5 CCDC6 RTRAF PSMD2 YPEL5 CMBL COP1 TBC1D4 WWTR1 TMEM117 CSNK2B EIF4A2 HNRNPF RBIS ERGIC3 RIMS2 RBX1 DMD FKBP5 RPL10A PLPP3 ETFBKMT FERMT2 SLC25A39 NUB1 DNAJB11 TNRC6A HNRNPM VPS13C RDX CDK14 FOSL2 FILIP1 ARID4B RPL14 CRABP2 EIF3I HADHA ATF4 PPP3CC SPTY2D1 ARFGEF1 EZR HNRNPUL2 UBR5 TMTC1 CNNM2 EFNA5 ASXL1 TIMP3 ARHGEF28 MAP3K13 SOX4 PARK7 APEX1 VPS13B B3GLCT RNF111 ECM2 TIMM10 PSMA2 SMARCE1 OAZ1 FUNDC1 FKBP3 STK38L HK1 CEP57L1 TMED10 TSPAN3 SLC26A2 BNIP3L TNRC6B RBFOX2 CYRIA SLC25A37 RAB2A CA8 CCS TMEM200A TRPC4 CITED1 ACSS3 HERC2 IRX5 SNX9 RPL39 CCNG1 ATP6V1G1 PPP1R2 PDS5B G2E3 VCAN SDC4 IGFBP5 INSIG1 SELENOS CEP170 FRG1 SUPT4H1 DYM TPT1 PLXDC2 PLD1 FGF14 NFIC RLF HNRNPU HMGCS1 DOCK4 DCTN2 TRHDE RPS9 TLK1 NSD1 BSG MORF4L2 HMGN2 SSU72 CHCHD3 FGF12 FTL VPS29 MRPL27 NAP1L1 MCL1 PTPRK ZEB2 NCAM1 MPHOSPH8 CAMK2D ISCA1 NEDD4L ANKRD12 SMIM26 CLIC1 ANLN BMP1 WDR37 IFITM5 RAB31 CD164 PGLS MAP3K2 HFM1 CALR ATM ARHGEF11 RPL36AL ECHS1 SENP7 UBE2M MAN2A1 FAM32A EEF1A1 SYN1 RREB1 ANAPC5 GAREM1 TMEM50A FIGN GRID2 ALDH1A3 TALDO1 PDSS2 TXNL1 CASK ARID2 PPP3R1 RALA NDUFB9 TRIM2 MAP4K3 RBM12B LUC7L3 PDZD11 SIK1 EXD1 L2HGDH OCIAD1 ARPC5L ZFAND3 UBR1 CHN2 SMAD2 LRCH1 ERBIN RPS4X TCP1 UPK1B PDZD2 ZBTB16 SELENOW PRDX1 ST3GAL3 USP34 NID2 EHBP1 RBM39 PRDX2 BCL9 PPIG EEF2 SRBD1 POLR2L NDUFC2 CNTN4 MXD1 PKP4 RPS6KA5 TXNDC12 METAP2 LAMTOR1 ELMO1 RPL26L1 BBX PRDX5 MSRB3 GRIK2 DDR2 AKIRIN1 NDUFS5 EMID1 RIN2 PRELID1 GCH1 HSPA9 EML5 GAB2 ALDOA NACA BACH2 ESR1 ARL6IP5 CHRNA2 RBMS3 ZFPM2 MAP1A UBE2S CDIN1 HS6ST2 ZNRF3 ANGPTL1 MARCKS MBNL1 PTPN11 CETN3 NKAIN3 CHMP2A RFX7 DOK6 IRF2 ADGRA3 NDUFS8 LDLRAD3 HIP1 MAP7D2 GAB1 SORBS1 UTRN MDGA2 ACACA RSU1 EPHA6 ITPR2 GSTM3 SRPK2 NDUFB11 NDUFB4 SUPT16H OSTC POLR1D AHI1 RORA PSENEN DAD1 ZKSCAN1 RBM6 RPL7 ROMO1 MFGE8 NONO MYH9 CDK6 TMEM47 VANGL1 TGFBR2 DAG1 SLC16A4 RPS7 PTGES3 FMNL2 MYO1E DIPK2A CTNNA2 ARGLU1 CALD1 BCKDHB LRCH2 ZNF706 PCSK5 GPBP1 EIF2AK3 ILF2 SDC2 GADD45B GRM8 WBP11 CEBPD MTUS2 RBMS2 RABAC1 MRPL33 MAFF MRPS33 FOSB SGMS1 PLCB4 RND3 BCL2 GHR KCNIP4 DOCK3 MINDY3 YWHAQ SMIM11 CADM2 NR5A2 PITPNC1 CADPS2 NENF DIAPH3 NPAS3 FRMD4B HMGB1 POLR2F PNRC2 JARID2 SMC3 WSB1 CHKA CTSF TEAD1 CACHD1 NFIL3 RPS13 GABARAPL2 NDUFA13 JPT1 SMYD3 RELCH CFAP20DC RNF213 TUBB EIF3M CACNB2 RNF10 ATP5MK ATXN10 SCFD2 FRMD3 EIF5B PDE5A ZNF354C PLCB1 RPS25 APPBP2 PIK3R1 DHRS3 NRBP1 PDE6A INSYN2A SNRPC RBP4 SAP18 FRMD5 RAI14 ATXN7L3B NIBAN1 RPL36 PTGR1 PSAP MORF4L1 INPP4A RPL23 UQCRH ELOB MAL2 EFNB2 CCND2 SYNPO2 SELENOH PPP1CB NCOA2 NR2C2 COL6A6 RPS19BP1 AATF SERPINH1 PELI1 PDGFA ISCU CHDH YWHAZ ANP32E NDUFB8 OPHN1 SND1 DNAJC8 ATAD2 TCF7L2 LBR TAF7 KANSL1 NDEL1 SLC18B1 CCDC174 NUCKS1 SAT1 GNA14 MNAT1 SQSTM1 SOCS3 MYO9A MARK1 FIS1 LAMTOR2 SLIRP KCNB2 TM9SF3 TMTC2 PSMB3 NDUFV2 LSM3 HMGA2 RAB13 ITM2B CWC15 PAXBP1 LDOC1 PEX7 DNAJB1 PRXL2A CCDC125 DAB2 SANBR MYCBP2 TBC1D9 RPL12 HMGN1 SDF4 PATJ NUDT2 SELENOF PLEKHM3 SIPA1L2 AOPEP MTMR3 ATP5ME PFN1 MKX PARVA PSMA3 CDC7 PHF3 APOBEC3F RPL7A LHFPL2 PTOV1 SNRPF MDFIC EIF4G3 RPL3 SELENOK SSH2 TSEN34 ITGB1 ADAMTS17 CNRIP1 SNRPD3 RPL22 SEC62 ARHGAP20 JAG1 PPFIBP1 DYNC2H1 SEC61B PICALM POLR2G ATP5MC3 RPL5 KRT19 ANKS1B DDOST IK IQGAP2 SLC24A3 TIMP1 HTRA3 IGFBP2 NDUFS7 ARRDC3 TGIF1 UBXN4 ATL2 NR3C1 FER RNH1 ROCK2 TSPAN5 ELF1 TRIB2 REX1BD ATP5PD CSPP1 MXI1 KRT8 KCNC2 EIF3E ABLIM1 TGFBR3 RGS6 PDIA4 GSDME PEBP1 FKBP1A PSME1 MAML3 FAM120C NT5E XPC ID2 ARL5B YWHAB DENND1B DNAJC1 PSMC5 ALDH1A2 CCT3 CPSF6 ETFB LRP12 DDX10 FAM184A SIVA1 DDX24 PBX3 PPARG TPM1 RPL8 DSTN RANBP1 TIMP2 TCF25 RSL24D1 BUD31 TMEM14C NTN1 TOX2 FBXL17 AGAP1 SIRT1 KRTCAP2 MYO10 PABPC1 RBBP6 USP47 ID1 LDLR FAM229B ZAR1L ERC1 TNPO1 NF1 YBX1 USP3 ERBB4 ATP5F1D SCAND1 MDH2 MAP2K5 DCN EPHA5 VTI1B KIF13A MRPL40 PRKAA2 RIMKLA SLC10A7 CCL25 PDK4 SUN2 CCT7 PTGFRN PRDX4 PAG1 GOLGB1 RPS10 SKP1 TMEM245 TLL2 ARHGEF12 LRPAP1 NOTCH2 SNX29 PAM PIK3CA ANTXR2 PCBP1 LRP6 NR2C1 COL18A1 HSPA4L ARSJ NDUFAB1 CADM1 STAG1 TEC SH3PXD2B LAMP2 ITGAV PIP5K1B EPM2AIP1 NDUFA2 TMEM176A NDUFS4 SLC25A3 CCT8 GPX8 COPS6 ACBD3 ANXA2 ARHGEF3 PNISR FXYD1 EIF5 CHID1 BCAM KDELR2 RAC1 MRPL34 KANK1 PHKB EIF3D CHN1 AMPH MLLT10 MANF EBF4 TMEM258 BLOC1S1 HSPA8 MYL6B ATOX1 VKORC1 GPX4 LPAR1 CDKN1A ZNF804A FOXP2 AMBRA1 RPL13 L3HYPDH HIVEP2 PCDH7 TM4SF1 AP3B1 SESTD1 TNFRSF12A FBXO11 FOCAD CAPRIN1 CPEB2 LPIN2 TMED7 TAPBP ATP5MF MRPL36 RPL35 PPIB DYNLRB1 COL4A4 KIAA0825 ATP8A1 KCTD8 ADM IFT20 CANX RECQL AIMP1 QTMAN SIK3 POLE3 ATRAID SH3D19 BRI3 SEMA4D SRSF9 CCDC18 SWT1 SSR4 MRPS16 GNG10 SCMH1 BEX2 NUP62CL MRPL43 TMEM256 CRIM1 TBC1D14 ATP6V1E1 COPS9 PTPRM ARHGAP42 CHD6 ROR2 HSPA13 FILIP1L LCORL SMDT1 SPCS1 HMBOX1 NDUFA3 NDUFA11 COMMD6 FKBP2 MID1IP1 RPS18 SDE2 ECH1 TMEM131L CHD4 YWHAG SEPTIN7 RPS6 TMSB4X BBLN TNNI3 RPLP1 NR2F2 DGCR6L TMEM108 SOX6 DOCK1 ANAPC15 LSM7 FSHR STAT3 CAMKK2 COXFA4 PPM1E TCF12 PARP1 CDK19 NME4 KARS1 LLPH SUMO3 AMMECR1 FBXO32 NDUFS6 CAPNS1 RPLP2 PHB1 CALM1 PSMC1 FOXL2 ENTREP1 EID1 DAAM1 MSI2 ELF2 HERC5 CTSB RACK1 QDPR INSR BTG2 EMC6 EMC10 IL6ST GNG5 INPPL1 HCFC1R1 LAMB1 RPS3A SASH1 ZBTB38 ZNF148 PROS1 RBMS1 HNRNPD VWA8 SLC2A13 ASAP1 FBL MACROD2 ATP5IF1 CSDE1 RAP2A PRDX6 HSPH1 LRRC17 ADAMTS6 DYNLL2 ACAP2 TOPORS RCN2 MOB3B RNPS1 TUT4 RPAP2 LHFPL3 ANK3 ST6GALNAC4 WBP4 S100A16 ID3 RFFL EIF3G RBM3 EIF1AX CUL1 DDAH2 HNRNPAB DNAJA1 ZNF385B SNU13 VDAC2 MZT2B SERTAD3 CUX1 ACTG1 CFL2 EDF1 PSD3 NTRK2 SUCLG2 MPZL2 LAMTOR4 MRTFB CRPPA AP2S1 PTPN13 ATP6V1C2 MKNK2 MAP3K5 FOXN3 MOSPD2 SHROOM3 OSBPL6 ARPC3 COPS2 PDE7B SNW1 SPCS2 TMOD1 PDE8B MOCS2 FTH1 CENPF KLF12 PSPC1 CNN3 NCOA7 RAPGEF6 ALCAM PTPRG ATP5F1B RIMKLB PLCL1 PSMC3 GFPT2 COQ10B RHOB STX5 PHF8 RIOK3 FAF1 DTD1 CRACD ZCCHC14 PRNP PTBP2 CALM2 GPC6 RPS24 FKBP8 ARHGAP29 UBP1 NDUFB5 CD81 GTF2I PRKAR1A NUCB1 CBX5 ANAPC11 VPS26A NDUFA6 EGR3 RPS28 MAPK6 PEX13 PDZRN3 RNF187 RBM26 PTEN ST3GAL4 NOP10 COL3A1 TOP1 MEA1 PTMA NAA20 BTRC CFAP36 PDIA3 U2AF1 RAB11A MYO1D EDA SPTBN1 COL4A6 ASAP2 TRIO RPL9 TXN PLEKHA5 PTPN12 RPL24 MKLN1 CYP19A1 HSPD1 ARPC5 MAGOH EZH2 PRKAG2 FOXO1 METTL15 RPS21 TRIP12 PALM2AKAP2 MED13L SNRPD1 EIF3A ASH1L IRF2BP2 BCAS2 RUNX2 KIF1B ATP5MC2 NDUFS2 PHB2 RPS27 BRIP1 MMD CYP11A1 SOD1 FREM1 NSMAF SEPTIN2 ZNF462 TCEAL4 ITGA6 APOE WDHD1 E2F3 GATA4 ZNF704 LEF1 ZMYND8 PLEKHG1 SURF4 RAB11B TENM1 DENR TRPS1 MCU H3-3A IRS1 PSIP1 RBM8A SRI PCDH17 TOX GCLC RAB14 MFHAS1 BUD23 RPSA POLR1F RNPC3 CCSER1 RAD21 PPIP5K2 NAA35 HSPA5 BAZ2B CZIB EIF5A MAML2 EGR2 PLD3 IMMP2L CTIF RABEP1 INHA IGSF11 SLC25A13 JPH1 RHBDD2 PLIN2 SPARC DNAJA2 TBC1D1 DDX17 RDH10 EIF6 RBM33 ANGPT2 PCNX1 BCL2L11 ULK4 CHCHD1 BRD2 HMGB3 RSL1D1 SSBP3 ATP1A1 RPLP0
